Paper: PMC10273760
Gene lists read by software from the paper's tables and supplementary files (Rummagene). Names were converted to human gene symbols, whatever the organism studied; row order is not kept.

Column: 12920_2023_1554_MOESM1_ESM.xlsx-S2_Predicted_target_genes-Unnamed_2
Caption: The DE miRNA expression data of 389 GC tissues and 4**1**  Additional file 1. Table S1: The list of 111 DE miRNAs. Table S2: The list of predicted target genes. Table S3: The KEGG pathways related target genes
Genes (226): ABAT ACOT9 ADAMTS4 ADH5 AGAP1 AIRE AKR7A2 AKT1 AKT2 ANKRD9 ANKS4B APOL6 ATP6V0E1 BAG3 BBC3 BCL2 BRAF BRD2 BTF3L4 C1orf50 C2orf15 CALM3 CASP5 CCDC170 CCN2 CCR6 CD44 CDC25B CENPP CERS4 CHST10 CLEC17A CMPK1 COL1A1 COL3A1 COL5A1 COL5A2 COMMD2 COX6B1 CREG2 CSRNP2 CTNND1 CTXN1 CYP2C9 DBT DCTN6 DDX6 DNMT3A DNTTIP2 DTNB EEIG1 ELMOD1 ELP2 ENO4 EPB42 ERBB3 FAM120AOS FAM241A FAXC FGD6 FHIT FNDC3B FSCN1 FSD2 GABARAPL1 GALNT6 GARIN1A GGA2 GJD2 GLB1L GLRA3 GLUL GMEB1 GTF2H5 GXYLT1 HAAO HK2 HNF4A HOOK3 HRAS HYPK IER5 IGF1R IGFBP5 IKZF3 IL10RB IL13RA1 ITGB1 ITGB4 JAG1 JAKMIP2 KAT7 KCNJ3 KIAA0930 KLF5 KLK10 KRAS LILRB1 LIMK1 LMNB2 LRAT LRIT3 LRRC2 MACC1 MAGT1 MAP3K7 MAPK1 MAPK7 MCOLN2 MDM2 METAP1 MIER3 MMP13 MMP14 MMP2 MMP9 MT-CO2 MTA3 MYCBP MYO6 MYPN NAPEPLD NCKAP1 NFATC1 NFIC NFKB2 NFYB NOS1 NPR1 NR2C2 NUBPL NUCB1 NUDT3 OAS3 OAZ1 OR7D2 ORAI2 OSBPL8 OSTF1 PAPPA PDGFB PDGFRA PGLS PHAX PIK3R1 PLCD3 PLEKHA1 PLEKHM3 PNPO POLR3A PPIL4 PPP2R2A PPP2R5E PRR23A PRRC2B PTGS2 RAB22A RAB33B RBM27 RCOR1 RER1 RNF125 RPS19 RPS27 RREB1 RRP7A RUNDC1 SACK1F SAMD8 SCN2B SDC1 SECISBP2L SERPINE1 SFT2D2 SGPL1 SKAP2 SLC25A16 SLC25A25 SLC25A33 SLC2A14 SLC30A9 SLC35F6 SMAD3 SMARCD2 SNX2 SP110 SPTLC2 STAR STOX2 SWSAP1 SYT7 TAF1D TECPR1 TERT TFPI THAP1 TIMM8A TLR2 TMEM214 TMEM33 TNF TRIM71 TRMT2B TTC38 TTYH3 TUBB2A TULP3 UBE2V2 UCK2 USP42 VOPP1 XIAP YARS1 YWHAB ZBTB37 ZBTB44 ZC3HAV1L ZNF264 ZNF277 ZNF426 ZNF429 ZNF440 ZNF573 ZNF607 ZNF708 ZNF878
